Paper: PMC12002735
Gene lists read by software from the paper's tables and supplementary files (Rummagene). Names were converted to human gene symbols, whatever the organism studied; row order is not kept.

Column: EOR-2024-0097.nxml-Table_1-Study_type
Genes (7): ARPP21, TCOF1, EIF4A3, CS, CMAS, CCS, CNTN3
